Paper: PMC6748145
Gene lists read by software from the paper's tables and supplementary files (Rummagene). Names were converted to human gene symbols, whatever the organism studied; row order is not kept.

Column: 41418_2018_204_MOESM3_ESM.xlsx-Sheet1-Column_ID; 41418_2018_204_MOESM3_ESM.xlsx-Sheet1-Gene_Symbol
Caption: CDD-18-0310_Table S5
Genes (120): SLC10A3, RSBN1, LRIG1, ALAS1, HBP1, PRDM11, MGAT3, ERV3-1, KRABD3, PAK4, HJURP, PEX11B, GSS, CPLX1, IRX2, ANKS4B, NTRK3, DLGAP4, CACNA2D2, MRM1, CD81, KBTBD11, IL17RA, WASHC1, DNAJC6, SEC24C, FAM241B, STXBP1, MSN, TMC2, FBXL18, MTURN, CCDC9B, SCN3A, PARD6G, MYLK2, IFIT5, AEN, ZC4H2, CA12, EDEM1, RAF1, GNB1, IQCN, ARNT2, BLOC1S2, CCDC57, ELAVL2, HM13, KPNA6, LIAT1, CCM2, FAM168B, EHD3, DLG5, GALNT9, TRIM62, SLC39A10, KLHL31, RIN2, TLCD5, SALL2, DDX51, CPNE1, PEMT, KREMEN1, PWP2, DCP1A, MAT2B, GOLGA3, IL22RA1, FGFR1, TMEM80, CDCA3, AP1M1, AK8, MEGF11, NMT1, GALNT10, TNS3, TRAF2, DAGLB, PDXDC1, B4GALT7, CCR7, MLF2, GCOM1, GFRA3, E2F2, PDCD6, EHMT1, BOP1, MKNK1, AIFM2, NISCH, EVL, TSFM, PRPF3, RBM23, VPS53, GRHL1, RBM4B, TAF5L, CEP72, LPCAT1, ARHGAP23, PDAP1, PCDH10, TOB2, NDE1, KIF6, TARS2, SLC35A2, ANKDD1A, MYO18A, KMT5A, SLC44A1, RMND5B, MTCL2, GLDC

Column: 41418_2018_204_MOESM4_ESM.xlsx-Sheet1-Column_ID; 41418_2018_204_MOESM4_ESM.xlsx-Sheet1-Gene_Symbol
Caption: CDD-18-0310_Table S6
Genes (104): NEFL, NR1H4, GATAD1, PALM2AKAP2, CYTH1, JMJD7-PLA2G4B, ELK4, PHAX, CACNG2, COX6C, AARSD1, ZBTB18, CAPN5, HIKESHI, NUCKS1, SEC22B, MXI1, ETFA, GNG11, SEC24A, MRPL32, ARHGAP44, CYRIB, AGFG1, CSNK2A2, LIMA1, DIO2, CALD1, SOCS3, UGCG, TXNRD1, RNASEL, ARL1, CCDC85A, STX11, SETD1B, RIT1, ABCB10, GGACT, TAPT1, CDKL2, PTP4A2, ZNF704, CRIM1, RNF216, NVL, C1orf56, IL1RAPL2, GNB3, CCAR1, HSDL2, CTNNA3, SULT1C2, CCDC68, CLN8, PFN2, MINAR1, CD58, SOWAHC, YAP1, HMGN4, TRPA1, PPM1B, IGSF1, CAPN2, SLC1A4, VASN, ZNF85, NOM1, FERMT2, GATA6, DUSP28, TSPYL5, ARSB, AMER1, RCN2, PHACTR1, PPIC, RTN4, HMGN5, PPP1R1C, SFXN4, STAT4, RABEPK, SUCLG1, NALF1, ZNF34, KRT83, POMK, HNRNPF, PBK, LSM3, FBXW4, WDR11, FHL2, TRDMT1, DNAAF9, YAE1, TGIF2, NRF1, CLMP, HSD17B11, TUBA1C, NINJ1
